Paper: PMC10925152
Gene lists read by software from the paper's tables and supplementary files (Rummagene). Names were converted to human gene symbols, whatever the organism studied; row order is not kept.

Column: media-1.xlsx-ETable_3-gene
Genes (674): CFAP44, COL1A2, PRDM16, BMPR1B, GATA3, SDC2, SLC19A1, MAG, MALRD1, SH3TC1, PHLDB2, NDRG1, SHC4, KCTD1, PLXNA4, LBH, NOTCH3, INSYN1, TRHDE, MTMR1, PDGFRA, AJAP1, ONECUT3, RBFOX1, TRPC3, PPIA, CNTN1, MUSTN1, ADAMTS17, ETNPPL, SLC31A2, TLK1, SLC35B4, RAP1GAP2, EXOC1L, P2RY13, GPR151, TLL2, MEIS2, WDFY4, CORO6, RAB3B, ESR2, ARHGDIG, TFPI, CCND2, MGST1, DOCK6, COXFA4L2, LAMA1, CD84, B3GAT2, IFITM3, EAF2, RGS10, DTNBP1, COL9A1, PEG10, DAB1, EIF3E, THRB, SPARC, RHOJ, PRKCD, RSU1, SHC3, SLC36A1, CREB3L2, HSPA8, PTH1R, FAM227B, ZNF462, LRP2, RUBCNL, FXYD7, CNP, RGS17, SULF1, MTPN, PDE10A, CAND2, NGB, RGS22, VWC2L, TMEM67, ARL6, XPR1, PRCP, ADCY3, WDR35, SOX4, ZDHHC11B, KCNH1, OTX2, CCDC50, FNBP1L, KCNC2, TMEM158, SLC7A14, IRF8, NTN1, MAP3K1, WDR72, LRRN3, BSG, KCNIP1, CDHR3, ALPK1, ABCC9, GJA1, UBE3D, SSTR2, LY6H, LRRN1, RASD2, PTAFR, PPARG, PARM1, FRMPD2, NKAIN1, RHEB, PROX1, KAT2B, ARHGAP18, AP1S2, MED14, NID1, PTPN4, ARHGAP28, USH2A, STPG2, PPP1R1B, FAM107B, SLC6A12, GLT1D1, ESRP1, FZR1, IFT52, ZNF496, ADAMTSL1, BGN, ABCB9, FGF10, PDE11A, MAOA, GOLGA7B, DPY19L2, IL1RAP, ST8SIA6, MTCL1, KCTD2, RBPMS, B4GALT5, ITGA1, FGFR3, ACOXL, NAV1, LDHA, NYAP2, SHOC2, IRAG2, NBPF15, CHST9, CHSY3, TOP6BL, GABRA4, GAD1, REDIC1, HSF1, AFAP1, AGBL3, EPN2, CABP1, CERCAM, GNPTAB, ZNF235, PAMR1, ARHGAP29, TMEM98, ADGRL2, ST8SIA5, KCNAB2, FREM2, RCL1, CLSTN2, PMFBP1, GAD2, ITGAM, NIM1K, BHLHE22, TSTD2, CHAT, PIK3AP1, ATAD2, TAF2, PDZD7, SLC2A13, CD86, SLC30A10, GRIN2D, GFAP, PNMA8B, SPATA6, XPOT, PTPDC1, PRMT3, PRELP, WSCD1, RPL10A, NEUROD1, RFX4, ATP8B1, ZDBF2, MAPRE3, IGF2BP3, MAN1A1, LRRC63, ERMN, SHROOM4, TP53TG5, UACA, CCDC178, MYO15A, STT3B, NCKAP1L, LTN1, STK32A, SLC35D4, AQP4, SPINT2, TYW3, KANK1, KCNMB4, SAMD5, ODR4, MEGF6, KIT, CRH, CREG2, AGAP2, MINAR1, HLA-DRA, SCLY, FAR2, ENC1, ANKRD18A, RSPO3, LAMA2, PKD1L1, EBF3, ENPP2, HECW1, PRR16, IRAG1, INSYN2A, HTR2A, DNAAF11, ENTREP2, TLR1, WDTC1, ST8SIA2, PCDH19, PTPRQ, FAM76A, GPI, PDGFRB, ANLN, L3MBTL4, ASPA, PCSK6, GPAT3, DNAI3, SV2C, RET, XYLT1, GABRB1, ADAMTS6, DIRAS3, ACACB, RGMA, SOCS5, GABRA2, HPSE2, HRH3, CDH7, PLA2G4A, MRAP2, B3GALT2, FOXRED1, ZNF98, NUP214, TENM1, KLC2, ELOB, CPNE5, PPP2R2C, VAMP1, LGALS8, CNTNAP3B, CALB2, FAM131A, WDR75, AHCYL1, OLIG1, HCRTR2, KCNJ12, GLRA2, PCDH1, UBAP2, CAMK2A, SYNDIG1L, COPG1, FSIP1, SMAD9, ITGA2, OPA3, SLC14A1, CRABP1, HUNK, ZNF287, TRIM59, RUNX1T1, TUBG2, VWA3A, GLRA1, PPP4R4, PHF21B, ONECUT2, PLPPR1, FGGY, RACK1, PPP1R14A, ITGA10, SRGAP1, PLPP4, ACSS1, SEMA5B, RPRM, SGCZ, LYPD6, CLDN11, POMT1, MRAS, ITGAX, MCTP1, GASK1A, ETS1, HCLS1, FGD2, TIA1, VSTM5, RAD21, MOBP, KCNK2, EIF4H, RAB27B, ADAM28, SELPLG, FAM81A, SORCS1, TMC7, FOLH1, FGF9, ADAMTS5, HPCA, SATB1, TAC1, FAM184A, CD74, NPTX1, CLVS2, C8orf34, TMEM150C, SHISA8, MYO1B, FLRT3, MARCHF4, CRIM1, SHANK1, FRMPD3, COL12A1, PKP2, VCAN, DOC2B, GLI3, HCN1, SYDE2, TPD52L1, BEAN1, HEXIM1, UBASH3B, TACR3, MSR1, GPR149, LAPTM5, PLEKHH2, SLC25A18, CACNG3, ACSBG1, TFEC, ANKRD34B, PIK3R1, F13A1, CASZ1, CLMP, STAC, NMT2, MYT1, PCSK1, RGS20, ADCYAP1, MEGF11, DYNLT5, PLCH2, LHFPL3, LYRM4, MPP7, LGI2, CDH19, ANKRD50, FBN2, RGS5, OAT, CD22, DCHS2, DISP2, WDR49, CYBB, HSPH1, SEMA3D, SLC6A13, ADGRA3, RIPOR3, COL4A3, HK2, TMEM47, PURG, CALN1, CACNA1I, MOG, CLU, SLC25A48, CHRNA6, SLC5A7, SLC5A11, PRTG, MCOLN3, ZIC5, B4GALNT1, ANKS3, CHST2, TRDMT1, RNFT1, HYCC1, RTN4R, TSPYL2, TMEM156, VAV2, CDKL5, TNFRSF25, CARNS1, ZNF385B, RASSF5, ALDH1A1, GSDME, ANKRD52, BCAN, TAFA1, DMBX1, SH3TC2, CASR, SLC27A6, RAB37, RSPO2, TAF4B, COL23A1, NKX6-2, LIN28B, SFXN5, CHRM2, CYB561, TSPAN18, VSIR, RASGRP2, NDFIP2, FERMT1, RPS26, CYGB, KIAA1328, MYO7A, PEA15, FSTL4, BLNK, STX1B, NPTXR, KIAA2012, OLR1, ZNF676, GBE1, CAMK2G, PXDNL, CBLB, TLE2, AFAP1L2, SEZ6L, PHF10, BCL2L11, CHST8, RNPC3, AFMID, SMPD4, SLC12A7, HPCAL1, GINS3, NCAPG, MLIP, SHQ1, ACER2, SYK, SEMA3A, COL4A2, ANO3, DHX36, MXD1, EYS, SPTSSB, SUSD3, CEP83, CFAP61, SPICE1, RBFOX3, POLR1A, TTC9B, TADA2A, HRK, DNAAF1, CCT7, CECR2, HIF3A, LGR5, ARL4C, POU2F2, H4C3, TAC3, TNK2, MYO19, ZNF804B, PPP1R14C, GJC1, HLA-DRB1, CHRNA4, OPRM1, CSF1R, ARHGEF33, CCDC85A, GPR37, ITIH5, LAMB1, CCSAP, PSD2, FOXP4, AHR, ROR2, CSF3R, DAZAP2, MYRF, PARVA, ZNRF3, SYT15, RFX2, HTR4, DPF3, COQ8B, SLC35G1, KCNIP2, LDB3, CLIC6, NUDCD1, FRMPD1, RFC3, LRRK2, GGT5, DCN, PLP1, ST18, ADRA1A, CPNE4, CPLX3, NEFH, LRRC36, ENTHD1, ZNF208, CALCRL, SLC8A3, PALMD, RPH3A, SEC14L5, SLC38A11, SRBD1, ARHGAP25, CCDC32, RGS9, ERICH3, STK32B, AMIGO2, MMP16, UBL5, COBLL1, SMOC1, GRAP2, GRIK4, DYNC2LI1, HAPLN2, TMEM132C, PTK7, SDC3, RAB3IP, FRAS1, CPAP, LTA4H, NPIPA1, MRI1, EDNRB, FN1, MRPL3, GPC6, CNDP1, ZFAND5, VEGFC, SLIT3, GPR85, INPP5A, CBLN1, TMEM196, MDH2, ABHD2, SOX1, DNAH6, UBE2QL1, SLC17A7, PTPRZ1, SETD4, NEXN, CCK, HS6ST2, NECTIN3, GUCY1A2, EPS8, EPHA6, DR1, TXNIP, SLC25A28, CMYA5, PIP5K1B, MYO3B, SGCD, SYT2, EPAS1, HRH1, PRKCH, MTMR8, TUBB2B, TNR, TRIM69, PPP1R9A, ADAM11, TSPAN11, MMRN1, PLXDC1, PDE3A, POLD3, GNG12, GREM2, EFEMP1

Column: media-1.xlsx-ETable_3-Symbol
Genes (676): FLRT3, ABCB9, EPAS1, ACSS1, PLA2G4A, GRAP2, UBE3D, CNP, CYBB, EAF2, AMIGO2, L3MBTL4, ATP8B1, PRMT3, RAD21, FOXP4, ADAMTS5, MEIS2, NIM1K, ADAMTS6, TNR, ITIH5, COL9A1, SPINT2, TUBG2, BMPR1B, NAV1, ARHGDIG, EPHA6, NPTXR, SEMA3A, PPP2R2C, CDHR3, IFT52, SH3TC2, MAP3K1, PPP1R9A, FAM184A, MYO3B, PTAFR, TRIM69, SGCD, RPRM, SOCS5, ZNF804B, PIK3AP1, HPSE2, SYT2, NOTCH3, ETNPPL, GFAP, ADAMTS17, SLIT3, SEC14L5, CLDN11, CASR, NDRG1, CHRNA4, STK32B, PCSK1, EIF3E, MAG, SRBD1, MTMR8, IRF8, FRAS1, TNK2, ARHGAP29, RAB3IP, DYNLT5, OTX2, CHRM2, ZNF462, MXD1, DIRAS3, BLNK, REDIC1, TMEM67, SORCS1, MED14, SH3TC1, KCNC2, RGS9, NMT2, LHFPL3, COL12A1, RASSF5, KIAA2012, C8orf34, FGD2, PAMR1, TMEM150C, IRAG2, FERMT1, PRTG, CCT7, ITGA2, NDFIP2, VAMP1, CSF3R, PRKCH, HCN1, MOBP, TSPAN18, SLC19A1, EFEMP1, XPOT, ELOB, CYGB, HYCC1, TAC3, PHF21B, SHC4, PURG, LAMA2, PCSK6, BGN, FAR2, OAT, GASK1A, SEMA5B, ITGAX, FRMPD1, SHANK1, HS6ST2, GNPTAB, SUSD3, PSD2, GLRA1, GSDME, INSYN1, PDE3A, RPH3A, CRIM1, OLIG1, KCNJ12, HUNK, ESRP1, MTMR1, DNAH6, MYO15A, TNFRSF25, LTN1, SHOC2, HPCA, SPICE1, EPS8, AHR, COXFA4L2, AFAP1, ABHD2, LDB3, ACOXL, THRB, VSTM5, TYW3, B4GALNT1, PPP1R14C, MYO19, IL1RAP, CHRNA6, CPNE5, CCDC85A, ANLN, RPS26, CLVS2, ARL6, PPIA, SFXN5, SMPD4, ADRA1A, CPLX3, FGFR3, DNAAF11, OLR1, MCTP1, FAM131A, ANKRD52, TXNIP, CHST2, DISP2, LGALS8, DNAAF1, SLC38A11, OPA3, TSPAN11, LIN28B, GLT1D1, ABCC9, WDR35, GJC1, STT3B, TIA1, STX1B, PPARG, PARVA, HSPH1, AGBL3, NPTX1, ALPK1, SLC27A6, SETD4, CALN1, RAB37, GAD1, PKP2, MTPN, PNMA8B, SPTSSB, SATB1, PDE11A, HRH1, ZNF235, LRP2, GLRA2, CDH7, ATAD2, CORO6, NUDCD1, MINAR1, NYAP2, MALRD1, ROR2, STK32A, ANKRD34B, HLA-DRB1, ZDBF2, INPP5A, MT-ND4L, MRI1, PCDH1, TMEM156, TMEM47, PRR16, ZNF676, PCDH19, PTPRQ, LTA4H, HRK, SHQ1, NKAIN1, SLC35D4, COQ8B, CRH, SOX4, HK2, CLMP, B4GALT5, SULF1, ZNF208, PDGFRA, GPR151, UBASH3B, PLXDC1, RET, CD86, HPCAL1, FN1, FGGY, DYNC2LI1, BCL2L11, NBPF15, ESR2, KIT, GPR149, DOC2B, CFAP61, RGS22, TRPC3, FAM76A, OPRM1, MT-ATP6, SDC3, STAC, EBF3, GPAT3, ARHGAP25, POLR1A, ZNF496, ONECUT3, ENPP2, ONECUT2, SHROOM4, VSIR, GPR37, TUBB2B, HCRTR2, TMEM98, MEGF11, RSPO2, RSPO3, MGST1, ARHGAP28, CCK, TMEM196, TACR3, ZNF98, SLC2A13, SELPLG, F13A1, CRABP1, ODR4, SDC2, EYS, PHLDB2, VEGFC, LAPTM5, PLPPR1, KAT2B, TAF2, GABRA2, NEFH, MAN1A1, MRPL3, SPATA6, NTN1, ACSBG1, CD84, FNBP1L, GJA1, UBE2QL1, CERCAM, LAMB1, STPG2, FREM2, PLP1, GPR85, GRIK4, H4C3, HEXIM1, MLIP, EIF4H, MYT1, PTPDC1, ZNRF3, ST18, LRRN1, GAD2, CREG2, GGT5, ANKRD18A, SCLY, AP1S2, TMC7, FZR1, ARHGAP18, FOLH1, PLCH2, NGB, SHC3, ZIC5, WDR72, SEZ6L, LGR5, CPNE4, NPIPA1, ANO3, DHX36, VCAN, RAP1GAP2, TMEM158, MUSTN1, CAMK2G, RGS5, SLC35G1, KANK1, LYRM4, CCDC32, WSCD1, MYO1B, MDH2, CABP1, MYRF, PPP1R1B, GUCY1A2, TSPYL2, RGS10, CMYA5, MMP16, RFX2, PTK7, EDNRB, GRIN2D, PALMD, CEP83, SYNDIG1L, FOXRED1, HAPLN2, TP53TG5, FAM227B, SLC5A7, SLC25A48, TSTD2, TTC9B, COPG1, SLC17A7, PDZD7, PHF10, PRKCD, CACNG3, ANKRD50, TFEC, MRAP2, PPP1R14A, TAFA1, FBN2, COL4A2, CDH19, CD22, SEMA3D, TLE2, RTN4R, SLC8A3, LRRN3, BEAN1, PTPRZ1, VWC2L, HIF3A, CNTN1, NCKAP1L, KCTD1, TENM1, CLU, UACA, FAM107B, ST8SIA5, CARNS1, ANKS3, WDR49, CDKL5, CFAP44, PARM1, SRGAP1, ADAMTSL1, HSPA8, SYK, NECTIN3, PTPN4, HTR2A, POLD3, ERMN, ADGRA3, AGAP2, ST8SIA6, HSF1, PTH1R, AFMID, KCNAB2, RCL1, SPARC, RUBCNL, FRMPD3, MOG, TADA2A, FAM81A, ITGA1, FXYD7, ENTHD1, AHCYL1, DR1, IGF2BP3, SYDE2, PLEKHH2, HECW1, NEXN, RACK1, GREM2, CCND2, HLA-DRA, CREB3L2, SLC25A28, ST8SIA2, PPP4R4, COL1A2, MRAS, SMAD9, LGI2, SLC6A12, MTCL1, ZNF385B, SLC25A18, HRH3, TRDMT1, RPL10A, SLC6A13, KCNH1, MARCHF4, IFITM3, CNTNAP3B, PMFBP1, PRELP, P2RY13, ZDHHC11B, ARL4C, RGS20, CALB2, SV2C, B3GALT2, KLC2, ITGAM, ADCYAP1, RAB27B, CAND2, SLC30A10, AFAP1L2, NUP214, COL4A3, ALDH1A1, NCAPG, TFPI, DTNBP1, DMBX1, NID1, UBL5, RGS17, SHISA8, VAV2, DNAI3, NEUROD1, GPI, PLXNA4, DCN, SLC31A2, LY6H, WDR75, RBFOX3, TAF4B, RAB3B, CASZ1, WDFY4, TRHDE, GOLGA7B, FRMPD2, RFX4, ETS1, MCOLN3, CYB561, XYLT1, COBLL1, DOCK6, DPY19L2, ENTREP2, POU2F2, RNPC3, RIPOR3, SLC36A1, CHST8, GABRB1, WDTC1, MAPRE3, ITGA10, EPN2, RFC3, LRRK2, MEGF6, CNDP1, SLC5A11, MAOA, ASPA, LDHA, SYT15, CLIC6, SLC7A14, ADGRL2, CACNA1I, ERICH3, EXOC1L, KIAA1328, TPD52L1, XPR1, ADCY3, TRIM59, USH2A, FSTL4, SMOC1, VWA3A, PEA15, CAMK2A, BSG, BCAN, NKX6-2, MPP7, RASD2, RNFT1, KCTD2, IRAG1, ACER2, INSYN2A, MSR1, LYPD6, TLK1, SLC12A7, UBAP2, PXDNL, GLI3, PRCP, LRRC63, SGCZ, KCNMB4, PRDM16, ADAM11, TAC1, RGMA, BHLHE22, CBLN1, SLC35B4, CD74, TLL2, CECR2, CSF1R, LRRC36, TOP6BL, DAB1, FGF9, HCLS1, RHOJ, GABRA4, KCNIP1, GNG12, ZFAND5, RBPMS, RBFOX1, KCNIP2, PEG10, KCNK2, AJAP1, AQP4, MMRN1, HTR4, FSIP1, TMEM132C, SSTR2, LBH, RASGRP2, FGF10, ARHGEF33, PROX1, SAMD5, ACACB, CHST9, DAZAP2, GINS3, CLSTN2, PDE10A, PKD1L1, CPAP, TLR1, MYO7A, B3GAT2, ENC1, PIP5K1B, GBE1, PDGFRB, CHAT, PIK3R1, ADAM28, RSU1, PLPP4, CCSAP, GPC6, SLC14A1, POMT1, SOX1, ZNF287, RHEB, CHSY3, CBLB, LAMA1, DCHS2, CALCRL, DPF3, CCDC178, COL23A1, RUNX1T1, CCDC50, GATA3

Column: media-1.xlsx-ETable_5-RNAScope_Probe_Combinations
Genes (11): CRH, MCOLN3, CHAT, SEMA3D, ESRP1, TLE2, CCK, ONECUT2, EBF3, POU4F1, CHRNB4

Column: media-1.xlsx-ETable_6-gene; media-1.xlsx-ETable_6-Symbol
Genes (350): MAG, SPATA6, WDR49, WSCD1, BCAN, ITGA1, STK32B, SH3TC1, ACSBG1, STK32A, SLC19A1, ALDH1A1, RPH3A, RHOJ, KIAA1217, GLIS3, ETNPPL, ITGAM, PTAFR, ADAMTS19, AFAP1, CACNG5, NCKAP1L, PHLDB2, COL1A2, KIAA2012, CDHR3, TRPC3, GGT5, HAPLN2, CDH9, PPP1R14C, GASK1A, CCSAP, ACSS1, TP53TG5, PCSK6, PDE2A, SMOC1, PLA2G4A, FMNL1, MUSTN1, HTR2A, GLIS1, MLIP, COL9A1, RASD2, CERCAM, SLCO5A1, COL25A1, HK2, TNK2, RFTN1, SHISA8, GABRG3, TMEM132B, SLC7A14, BGN, RFX4, SPHKAP, ADAMTS17, IQCJ-SCHIP1, MEIS2, SEC14L5, FAM107B, P2RY13, WSCD2, EPHA5, ALPK1, AFAP1L2, STS, RAB3IP, RGS5, SYK, GREM2, SLC6A12, GABRA4, PRKCD, CERKL, VAV2, VSIR, NTNG2, SORCS1, NKX6-2, HECW1, TNR, KCNK2, GPR39, FGF13, DCN, SLC5A11, ASPA, ADCY6, CNGB1, GATA3, TSPAN18, IRF8, TXNIP, GALNT17, GNG8, LAMB1, CD84, CDH6, SLC25A18, IFITM3, PDGFC, CHRM3, PALLD, ADCYAP1, GREB1L, C8orf34, MYO3B, CBLN2, PRKCB, SLC1A1, UACA, BMPR1B, OTX2, GLRA2, GJA1, ENPP2, LAMA1, MYT1, SELPLG, AHCYL1, GNPTAB, GPR139, PAMR1, GDPD5, CCDC85A, SLC25A48, CSF1R, POLR2F, FGD2, RAB37, PLPP4, PTCHD4, PTH1R, SGPP2, KCNIP2, SOX6, GIPR, FGFR3, MOBP, MMP16, GJC1, DMBX1, CDH4, ST18, LYPD6, SLC30A10, LGI2, SLC6A13, TRPC4, BLNK, HCLS1, MGST1, XYLT1, ATAD2, THSD7B, IRAG2, CHAT, TMEM98, ADRA1A, AMZ1, GPR149, CD86, AQP4, SMAD9, GALR1, GINS3, TLL1, CNP, SYNJ2, TEX2, TMEM156, SUSD3, GAD1, CAMK2A, SYNPR, MPP7, GRIN2D, DCHS2, SULF1, LRP2, NEUROD1, FERMT1, PARVA, LRRK2, GFAP, CPLX3, TMC7, DOCK6, PPP1R14A, ARHGEF28, ETS1, SYNDIG1L, RBFOX1, GPR37, PRELP, COXFA4L2, SLC31A2, ADGRL2, GLRA3, CLDN11, ZNF235, SLC5A7, EFEMP1, PXDNL, HLA-DRA, TFPI, CASR, TMEM132C, ARHGEF33, EPAS1, ADAM28, ABCC9, FRMPD2, TNC, PRDM16, PARM1, EDNRB, NOTCH3, VWC2L, LAMA2, NTNG1, MOG, CAMK2G, OLR1, ITGAX, MYO1B, SH3TC2, CDK18, ACOXL, IRAG1, MYRF, ZNRF3, CHST9, PCDH11X, HLA-DRB1, ARHGAP25, PSD2, CSF3R, PDE10A, PLXDC1, PLCH2, WDFY4, TLR1, CHRNA3, LHFPL3, CYBB, ZNF208, UNC13C, MDGA1, CDH19, CHRNB4, PIK3AP1, CD74, HRH1, CD24, OLIG1, ARHGEF26, SLC38A11, HPSE2, TFEC, NTN1, HTR4, ITIH5, RAB3B, RGMA, FAM81A, ROBO3, CD22, TMEM132D, ARHGAP29, COL11A1, CMYA5, CARNS1, KIT, CLVS2, AFMID, TMEM196, FN1, HIF3A, SFXN5, SCUBE1, GSDME, CASZ1, KAT2B, PTPRZ1, SPARC, ARHGAP28, GLI3, SLC12A8, CALCRL, MSR1, RBPMS, ANLN, CNDP1, SULF2, SCN7A, FSTL4, SNRK, FOLH1, PDGFRA, TOP6BL, NID1, TCERG1L, HPCA, SCPEP1, NAV1, ERMN, ACACB, CFAP46, PLEKHH2, RIPOR3, TSPAN12, HTR2C, LAPTM5, LRRC63, HOOK1, LDB3, NRP1, SHC3, ZNF804B, ENTREP2, PPARG, NELL1, CPNE9, VCAN, GAD2, RASGRP1, ITGA10, CLEC2L, ABHD2, TRAM2, ITGA2, OVCH1, FRMPD1, PDGFRB, CHRNB3, SLC14A1, POPDC1, CACNA1I, SLC12A7, TRIM59, RFX2, MEGF11, COBLL1, CPNE5
